Paper: PMC12623391
Source: Rummagene, which extracts columns of genes from supplementary tables. Genes are given as human symbols even where the study used another organism, and not in the table's order.

Column: Table1.docx-0-VEGFC
Genes (106): LGALS8 EMILIN1 TGFBR1 TNF CLEC14A PTGER1 YAP1 TYMP S1PR1 CALCRL POSTN MMP2 IL1B ELAVL1 FOXC2 TIE1 FLT1 CXCL12 CXCL8 PDGFB HPSE NFATC1 ADM BDNF SEMA3C STAT3 NOTCH1 LYVE1 CCBE1 IL7 MET RETN EPAS1 SIX1 FOXC1 IL6 FLT4 PTGS2 CDKN2A ANGPT1 ITGB1 EDN1 CDH1 HIF1A KRAS PROX1 CCR7 PGF MMP9 ADAMTS3 AREG FGF2 NR2F2 PDPN IGF1 KDR TGFB1 CXCR4 MAPK14 NRP1 LTBR SOX18 PTPN14 ITGA9 MCAM ERBB2 VASH1 CD82 SIRT2 IL24 FASN HMGB1 ECM1 GATA2 SMAD4 EDNRB CEACAM1 IL4 IL7R SHH RHOA ITGA4 NCAM1 PDGFRB SERPINA4 NES SMARCA4 LOXL2 VEGFA RSPO2 ANGPT2 NFKB1 CCL21 HGF AKT1 TIAM1 NOS2 PECAM1 IL17A LIMS1 VEGFB NRP2 PDGFA TEK VEGFD CCN2

Column: Table1.docx-0-FGFR3
Genes (100): KRT10 SULF2 SPARC SERBP1 TGFBI MYO5A FGFR1 EZR IL13 RAB10 GLI1 ANGPTL2 ACTN4 SRC ITGA5 IRS1 IL1A CCN4 ADAMTS1 KPNA4 APOA1 MYCN BMX NR2F1 ETV4 VANGL1 RELA RIOX2 RAC1 TBK1 MTOR U2AF2 IGFBP7 ESM1 CD151 TEAD4 MTA1 ID1 LEP PABPC4 TRIM3 SERPINE2 NME1 TRAF2 SYCP3 DDR1 PAPSS1 CALR PRMT5 ACVR2B HDAC5 SEMA3A PF4V1 CEBPD PFKFB3 F2RL1 NTRK2 EGF DDX17 PDGFC BIRC3 NOS3 TSG101 ALKBH5 NFKBIA S1PR3 TNFRSF6B LCN2 CDKN1A IL1RN JUN CSNK1E NOX4 AKIP1 NLRC4 CAV1 RPL6 NECTIN4 CPT1A TNFRSF1A ZIC2 ADIPOQ GSK3B CCL5 CD9 TBL1XR1 TNFAIP6 IGFBP1 ARF6 ELK3 ITGA6 MAFB MACC1 CTNNB1 FOXP3 HNRNPA1 ACVRL1 LAMC2 CCL19 PRPF6

Column: Table1.docx-0-EIF4E
Genes (93): TRPV1 OLR1 BCL2 CXCL5 ITGA2 STAU1 FXYD5 SERPINE1 LMO2 BMPR2 MMP14 ACKR5 JAK3 RHO HOXD8 PTGER4 GH1 NKX2-1 PANX1 EPHA2 PTPRM CSF2 ITGA1 NGF MIA ADAM17 CCL2 PSIP1 TBX1 PCNA JAK1 SEMA3F CDKN1B THRB IGF2 PIK3R1 TLR4 WNT5B NCOR1 FNDC1 MYC GDF2 NR3C1 SDC1 TSC2 PLPP3 SYK TWIST1 RACK1 RASSF8 SEMA4D PIK3CA EPCAM MKI67 ROBO1 BACH1 JAM3 MAPK1 FGFR2 KRIT1 F2RL2 MAP2K1 TNFSF15 PLA2G10 CREBBP FOXK1 PPP3CB MAPK3 RAF1 SLIT2 EFNB2 FN1 CYP26B1 ANG NTAN1 JPT1 CXCR2 HOXD10 CCL26 PLA2G2A GHR EFNA1 PIM1 ANXA2 SEMA7A DAB2IP GPI SEMA4C GATA6 INHBA NTN4 PLG AGTR1

Column: Table1.docx-0-ITGAX
Genes (108): ATG7 PROM1 PPFIBP1 RHOC CCNE1 EPHB4 SPHK1 PKD2 RNF180 ADAM9 CDH11 PELI1 TGFA PCSK6 CDH5 SRY PKD1 CXCR5 MAPK10 NOS1 LDHA RB1 FGF4 TNC TERT CNTN1 CRK FOXP2 SOCS1 PDGFRA PIK3CD COL3A1 LBX1 HMBOX1 NKX3-1 GREM1 ADAMTS2 EGFR RAMP2 BRAF ISG15 MMP13 NPTX1 LTB LPAR1 NFE2L2 PDCD10 LIMA1 ID2 MUC20 IGF1R AR SVEP1 HNF4A PTEN PLXNA1 ADAMTS14 CD36 HMOX1 MAPK8 TRAF6 BCL6 PTGS1 BMP10 TP53 MCPH1 TGFB2 LGALS1 HDAC1 LPAR3 NOTCH4 SPRR1B PTP4A3 GLMN HSP90AA1 FURIN ILK NDP SP1 CBL SP3 ARNT RPS6KB1 ALCAM CDK5 NOVA2 AGGF1 GDF15 PCSK5 CCM2 RAMP3 SIRT1 TSLP PLAU PLXNB1 DEFB103B TNFSF11 ACKR3 PIM3 STYK1 PCSK7 THBS1 COL18A1 THBS2 IFITM2 ENG SOX7 CD44

Column: Table1.docx-0-MUC1
Genes (68): FGD5 CD274 FZD6 GRB2 LCP1 SOX17 CSF3 HAVCR2 F8 CMA1 FOLH1 RUNX2 FABP5 TIMP2 FOXF2 CXCL11 BECN1 IL17F FBN1 PLXNC1 SKP2 BMP6 PF4 CXCL14 SPINT1 SKIL DLL4 MMRN2 ETS1 PTGES SOD3 NRG1 CD24 EMILIN2 AGTR2 FRS2 CXCL10 MIA3 CLEC1B DUSP19 ADAMTSL1 CXCL13 COX5A PTK2 LGALS9 IAPP TYR BSG TIMP3 PTBP3 MX1 APLN NOX5 MLANA SCARA5 SENP2 KLHL6 GPR151 ADM2 INHA TIMP1 STAT2 APLNR CXCR3 TGFB3 CCL8 CXCL9 SRPX2

Column: Table3.docx-0-ID
Genes (128): LYVE1 CXCL8 RSPO2 HAVCR2 NOS1 LAMC2 TSLP CSF2 FOXP2 FGF2 CEBPD CAV1 ANGPT2 PCNA SIX1 CXCR2 BMX TEAD4 F2RL2 NPTX1 CDH11 PF4V1 APLN MAPK3 ITGA9 THRB HNF4A IL17F JAM3 MMP9 ETV4 LPAR3 CDKN1A EPCAM ZIC2 OLR1 PTGS1 LPAR1 MAPK10 IL24 ANGPT1 TNFSF11 SOD3 MACC1 FOXF2 RNF180 ITGA2 DUSP19 ADAMTS1 NOX4 CMA1 SCARA5 CCBE1 CXCL11 LOXL2 CXCL12 CCL19 CCNE1 HOXD10 PTGER1 INHBA ID1 ACKR3 IL1A AGTR1 PDGFRB ADIPOQ TIMP1 SVEP1 MKI67 TIAM1 GHR AGTR2 MET SPARC ESM1 THBS2 JUN NOX5 TIMP3 PLPP3 FN1 CXCL9 FNDC1 PLAU SRY GDF15 COL3A1 CDKN2A LEP FOXP3 MMP13 SHH CXCL10 PLXNA1 BMP6 TBX1 NR3C1 CD36 APOA1 CXCL14 TERT NME1 NCAM1 ADAMTS2 ADAMTS14 CXCL5 SOX17 IL1RN NR2F1 ITGAX PIM1 WNT5B NTRK2 ADAMTSL1 CCN4 BCL2 AR CXCR5 SLIT2 SKP2 VEGFD CNTN1 CCL21 NRG1 NTN4 IGFBP1 SERPINE1
